Gene lists read by software from the paper's tables and supplementary files (Rummagene). Names were converted to human gene symbols, whatever the organism studied; row order is not kept.

Genes (11): ZMYND12 PPT1 YWHAZ GAPDH HIVEP3 KCNQ4 COL9A2 P3H1 EDN2 DLGAP3 SLFNL1
Column: pgen.1008659.s008.xlsx-Sheet1-Gene
Caption: validated in our whole-genome sequenced MS samples. All other variants were directly sequenced. Primers (**S5 Table**)  Primer sequences.Primer sequences for Sanger sequencing, RT-qPCR and Taqman assay.(XLSX)  Click here for additional data file

Genes (29): SVBP TMEM269 ZNF684 ZMYND12 RIMKLA EXO5 ZFP69B PPCS EDN2 SLC2A1 SCMH1 CLDN19 GUCA2A CTPS1 NFYC CCDC30 ERMAP FOXJ3 SMAP2 P3H1 GUCA2B ZNF691 COL9A2 PPIH ZMPSTE24 HIVEP3 KCNQ4 SLFNL1 RIMS3
Column: pgen.1008659.s007.xlsx-Sheet1-Gene_name_Ensembl; pgen.1008659.s007.xlsx-Sheet2-Gene_name_Ensembl
Caption: 714 predicted HAND1::TCF3 binding sites were found in the promoter regions in 60 genes (**S4 Table**)  Motif search results.Motif search found 714 predicted HAND1::TCF3 binding sites (Sheet1) in the promoter regions (+/- 500 bp TSS) of 60 genes (Sheet2) flanking the variant site. The STRT-based retinal expression levels of the 60 genes in the ten dogs used in the DoGA project (Sheet 3).(XLSX)  Click here for additional data file

Paper: PMC7082071
